Paper: PMC4730292
Source: Rummagene, which extracts columns of genes from supplementary tables. Genes are given as human symbols even where the study used another organism, and not in the table's order.

Column: ijms-17-00047.nxml--Gene_s_Involved
Caption: physical and behavioral abnormalities, including nervous system dysfunctions with different degrees of severity. [10] (**Table 1**)  Diseases involved in the deregulation of cholesterol pathwayMVKDHCR7EBPNSDHLLBRSC5DLDHCR24
Genes (7): EBP, LBR, NSDHL, SC5D, DHCR24, DHCR7, MVK
